Gene lists read by software from the paper's tables and supplementary files (Rummagene). Names were converted to human gene symbols, whatever the organism studied; row order is not kept.

Genes (98): ADAM20, ADCY1, AGO2, AGR2, AHSG, ALB, ALDOB, AMBP, AP1S3, APOA4, APOB, ATF3, BEST3, BMP15, BTG2, C3orf52, C8A, CACNA1H, CASTOR1, CD80, CFAP70, CHRM3, COL22A1, CPN1, CYP3A5, DHX58, DMBX1, DNAJB1, DYNLRB2, ELOVL3, EML5, EMP2, EPHA2, F2, FABP1, FAM114A1, FGA, FGB, FGG, FOS, FOSB, FOSL2, FSHB, FSHR, GC, GDPD2, GJA4, GJA5, GPR183, GPR26, GRM2, GRP, H4C15, HERPUD1, HNMT, HSPB2, IGF2BP1, ITIH3, KCNJ16, KNG1, LHCGR, LHX3, LRRC8C, MMP16, NEXN, NOX1, NR1D1, NR4A3, NTNG1, NXNL2, OMD, ORM1, PADI2, PALMD, PCSK4, PITX1, POU2F1, RASSF10, SERPINC1, SERPIND1, SERPINF1, SIK1, SMYD1, SNTB2, SPP2, STAC3, STEAP4, STRIP2, TANC2, TAT, TECRL, TINAGL1, TRAF3, TRIM71, TSHB, XKR4, ZBTB20, ZNF469
Column: 12864_2025_11881_MOESM8_ESM.xlsx-Sheet1-Unnamed_2

Genes (152): ACTA2, ADAM11, ADGRB2, ADGRD2, ARC, ARHGAP39, ARHGEF9, ARL14EPL, ASIC4, ATP1B1, BATF, BCAS1, BFSP2, C1QTNF4, CACNG3, CAMK2B, CCK, CD36, CDH22, CDK5R1, CEND1, CHAC1, CNTN6, CNTNAP1, CPLX1, CPLX3, CSF1, CSMD1, CSPG5, DBN1, DHX58, DIRAS1, DNAJB1, DNAJB5, DNAJC12, DPF1, DRD3, ECEL1, EFHD2, EGR2, EIF4E1B, ETNK2, FA2H, FABP5, FABP9, FADS6, FAM43B, FBXO41, FDPS, FNDC4, FOSB, FOXJ1, GABBR2, GABRQ, GALNT17, GALNT9, GHRH, GJA5, GMNC, GPR183, GRIN1, GRM2, HAPLN4, HBE1, HERPUD1, HES4, HGD, HMGCS2, HPCAL4, HPSE2, HSD17B7, HSPA4, HSPB1, HSPH1, HTR2A, IL17REL, IL6, INSIG1, ISLR2, KAT2A, KCNAB2, KCNQ3, LINGO1, MAP7D2, MCM10, MGAT4D, MIDN, MYC, MYH11, MYH15, MYL3, NDRG4, NECAB2, NEFM, NGEF, NINJ2, NR2E1, NRBP1, NRGN, NXNL2, OTOF, OXR1, PAX2, PDE5A, PHF24, PHYHIP, PLN, PPEF1, PPM1M, PVALB, QTGAL, RAB38, RAPSN, RASAL1, RASGEF1A, RCAN1, RGS16, RNF208, RPP25, RXFP1, S100B, SCD, SCRT2, SEPTIN8, SFTPC, SGK1, SH2D5, SHC3, SHOX, SIAH3, SLC10A4, SLC12A5, SLC43A2, SLC4A10, SLC5A11, SNAP25, SNCB, SNTB2, SPIRE2, STX3, SV2A, SYT1, SYT10, TAC1, THSD1, THY1, TLCD2, TMEM163, TRPM2, UNC5A, VAMP1, VSNL1
Column: 12864_2025_11881_MOESM9_ESM.xlsx-Sheet1-Unnamed_2

Genes (158): ACTA2, ADAM11, ADCY1, ADGRD2, AGO2, AHSG, ALB, ALDOB, AMBP, APOA4, APOB, ARC, ARHGAP39, ARHGEF9, ASIC4, ATF3, ATP1B1, BATF, BCAS1, BEST3, BMP15, BTG2, C8A, CACNA1H, CACNG3, CAMK2B, CD36, CD80, CDH22, CDK5R1, CHAC1, CHRM3, CNTN6, CNTNAP1, COL22A1, CPLX1, CPLX3, CPN1, CSF1, CYP3A5, DHX58, DMBX1, DNAJB1, DNAJB5, DNAJC12, DRD3, EFHD2, EGR2, ELOVL3, ETNK2, F2, FA2H, FABP1, FABP5, FABP9, FBXO41, FDPS, FGA, FGB, FGG, FOS, FOSB, FOSL2, FOXJ1, FSHB, FSHR, GABBR2, GABRQ, GALNT17, GC, GHRH, GJA4, GJA5, GMNC, GPR183, GRIN1, GRM2, GRP, HBE1, HERPUD1, HES4, HGD, HMGCS2, HSD17B7, HSPA4, HSPB1, HSPB2, HSPH1, HTR2A, IGF2BP1, IL6, INSIG1, ISLR2, ITIH3, KAT2A, KCNAB2, KCNJ16, KCNQ3, KNG1, LHCGR, LHX3, MYC, MYH11, MYH15, MYL3, NDRG4, NINJ2, NOX1, NR1D1, NR2E1, NR4A3, NRGN, NTNG1, OMD, ORM1, OTOF, OXR1, PADI2, PAX2, PDE5A, PITX1, PLN, POU2F1, PRL, PVALB, RXFP1, S100B, SCD, SEPTIN8, SERPINC1, SERPIND1, SERPINF1, SFTPC, SGK1, SIAH3, SIK1, SLC12A5, SLC5A11, SMYD1, SNAP25, SNCB, SPIRE2, SPP2, STAC3, STX3, SV2A, SYT1, SYT10, TAC1, TANC2, TAT, THY1, TRAF3, TRIM71, UNC5A, VAMP1, XKR4, ZBTB20
Column: 12864_2025_11881_MOESM11_ESM.xlsx-Sheet1-Unnamed_1

Paper: PMC12306051
